Paper: PMC11519399 (part 2 of 2)
Gene lists read by software from the paper's tables and supplementary files (Rummagene). Names were converted to human gene symbols, whatever the organism studied; row order is not kept.

Column: 41598_2024_76401_MOESM5_ESM.csv--Unnamed_7
Genes (2069): AADACL2, ABCA1, ABCD2, ABCD3, ABHD16B, ABHD2, ABITRAM, ABR, ABTB1, ACADM, ACADVL, ACO2, ACOX1, ACSL1, ACTB, ACTG1, ACTR1A, ACTR6, ACYP1, ACYP2, ADAM28, ADAM8, ADAP1, ADGRE1, ADGRE3, ADGRE5, ADGRG3, ADH5, ADIPOR2, ADM, ADPRM, ADRM1, AFF3, AFF4, AFG2A, AGAP2, AGBL3, AGO4, AGTRAP, AHCTF1, AHR, AIF1, AIFM2, AIMP1, AIMP2, AK3, AK5, AKAP9, AKNA, AKR1A1, AKT3, ALAS1, ALAS2, ALG13, ALG14, ALKBH5, ALOX15, ALOX5, ALOX5AP, ALPK1, ALPL, ANAPC1, ANAPC10, ANAPC16, ANAPC4, ANGEL2, ANKDD1B, ANKRD12, ANKRD13A, ANKRD13C, ANKRD26, ANKRD36, ANKRD36C, ANKRD37, ANKRD49, ANKS1B, ANO6, ANPEP, ANXA11, ANXA2, ANXA2R, AOAH, AP1S2, AP5B1, APAF1, APBB1IP, API5, APIP, APMAP, APOA4, APOBEC3A, APOBR, APOL1, APOL2, APP, AQP9, ARAP1, ARF6, ARGLU1, ARHGAP1, ARHGAP26, ARHGAP30, ARHGAP35, ARHGAP9, ARHGEF10, ARHGEF2, ARHGEF40, ARID5B, ARL11, ARMC6, ARMH3, ARPC4, ARPC5, ARRB2, ARRDC2, ARV1, ASCC3, ATAD2, ATF7IP2, ATG4A, ATG5, ATIC, ATL2, ATM, ATP11A, ATP5F1C, ATP5MC1, ATP5ME, ATP5MF, ATP5MG, ATP5MGL, ATP5MJ, ATP5PB, ATP5PF, ATP5PO, ATP6AP1, ATP6V0D1, ATP6V1A, ATP6V1B2, ATP6V1G1, ATR, ATRAID, ATXN10, ATXN2, ATXN3, ATXN7L1, B3GNT5, B3GNT8, B4GALT5, BACH2, BAG1, BAG6, BANF1, BANK1, BASP1, BBS4, BBS7, BCAS2, BCCIP, BCL2L1, BCL6, BCLAF1, BDH2, BDP1, BEST1, BET1, BET1L, BEX2, BEX4, BIN3, BIRC3, BIRC6, BIRC7, BLOC1S1, BLOC1S5, BLVRA, BLZF1, BMS1, BRAT1, BRCC3, BRD2, BRIX1, BRMS1L, BRWD3, BSG, BST1, BTBD9, BTF3, BTF3L4, BTG3, BTN2A1, BTNL8, C11orf24, C11orf58, C16orf54, C19orf53, C1orf162, C1orf21, C2orf76, C3orf38, C3orf62, C5AR1, C5AR2, C5orf22, C6orf132, C9orf72, CA1, CA5B, CACNA1I, CACNA2D3, CACNA2D4, CACTIN, CACYBP, CALB1, CALCA, CALM2, CALML4, CALU, CAMK2G, CAMKK2, CANX, CAPN3, CASP3, CASP8AP2, CASTOR2, CAT, CAVIN2, CBX6, CBX7, CC2D2A, CCDC112, CCDC122, CCDC134, CCDC138, CCDC14, CCDC146, CCDC191, CCDC25, CCDC38, CCDC43, CCDC50, CCDC59, CCDC6, CCDC66, CCDC82, CCDC88A, CCDC9, CCDC91, CCHCR1, CCL28, CCNC, CCNG2, CCNI, CCNJL, CCNK, CCR3, CCSER2, CCT2, CCT6A, CD160, CD274, CD2AP, CD300A, CD300LB, CD300LF, CD3D, CD46, CD48, CD52, CD53, CD69, CD82, CD86, CDA, CDC34, CDC37L1, CDC40, CDC42, CDC42EP3, CDC42SE1, CDC5L, CDH3, CDIPT, CDK11A, CDK2AP1, CDKL1, CDS2, CEACAM3, CEACAM5, CEACAM6, CEBPB, CEBPZ, CEBPZOS, CENATAC, CENPC, CENPF, CENPK, CEP128, CEP135, CEP290, CEP57, CEP70, CEP95, CERS4, CFAP161, CFAP276, CFAP298, CFAP36, CFAP68, CFAP92, CFL1, CFL2, CFLAR, CFP, CGRRF1, CHAF1A, CHCHD7, CHD9, CHGB, CHI3L1, CHM, CHML, CHN2, CHORDC1, CHRAC1, CHST11, CHST15, CHSY1, CHURC1, CIAO2A, CIAO2B, CKAP2, CKLF-CMTM1, CLDN11, CLEC12B, CLEC1A, CLK2, CLK4, CLNS1A, CMC1, CMC2, CMTM1, CMTM6, CNKSR2, CNN2, CNOT2, CNOT4, CNTROB, COA5, COA6, COBLL1, COG5, COL19A1, COL1A1, COLEC10, COLGALT1, COMMD10, COMMD6, COP1, COPG1, COPS2, COPS4, COPS8, CORIN, CORO1A, COX17, COX20, COX4I1, COX5B, COX6A1, COX6C, COX7A2, COX7A2L, COX8A, COXFA4, CP, CPD, CPLX2, CPM, CPNE8, CPOX, CPPED1, CPQ, CPSF7, CR1, CR1L, CREBZF, CRIPT, CRISPLD2, CRK, CRKL, CROCC, CROT, CSF1, CSF1R, CSF2RB, CSF3R, CSGALNACT1, CSK, CSNK1D, CSNK1G2, CSNK1G3, CST7, CTDP1, CTDSP1, CTDSP2, CTDSPL2, CTNNBL1, CTPS1, CUL1, CUL2, CUL5, CUTA, CWC15, CWC22, CWC27, CWF19L2, CXCL5, CXCR1, CXCR2, CYB5A, CYB5R4, CYBC1, CYCS, CYP27A1, CYP2D6, CYP4F2, CYP4F3, CYP4V2, CYREN, CYTH4, CZIB, D2HGDH, DACT2, DAOA, DARS1, DAZAP2, DBF4, DBI, DCAF12, DCAF13, DCAKD, DCTN6, DDA1, DDX1, DDX21, DDX5, DDX50, DDX52, DDX60L, DEGS1, DEK, DEMA1, DENND2C, DENND3, DENND5A, DGAT2, DGKD, DGKZ, DHRS13, DHX15, DHX34, DHX57, DIAPH2, DIPK1A, DIS3, DLD, DMAC1, DMRTC2, DMTF1, DMTN, DNAH17, DNAJB11, DNAJC10, DNAJC15, DNAJC19, DNAJC2, DNAJC24, DNAJC6, DNAJC7, DNAJC8, DNAL4, DNALI1, DNM1L, DNM3, DNPH1, DNTTIP1, DOCK10, DOCK2, DOCK4, DOCK5, DOCK7, DOK3, DPM1, DPY30, DRAM2, DRC2, DRC9, DRG1, DST, DUSP12, DUX4, DYNC1I2, DYNLL1, DYNLT4, DYRK1B, DYSF, DZIP3, E2F3, EAPP, EBAG9, EBF1, ECE1, ECHDC1, EDF1, EEA1, EEF1AKMT3, EEPD1, EFHC2, EFHD2, EGLN1, EGLN2, EGR1, EHD1, EHD3, EID1, EIF1AX, EIF2B3, EIF3A, EIF3D, EIF3E, EIF3H, EIF3M, EIF4E, EIF5A, ELL, ELOB, ELOC, ELOVL5, ELOVL6, ELP2, EMC4, EMP1, ENKUR, ENOPH1, ENY2, EPB42, EPHB1, EPM2AIP1, EPN1, ERCC6L2, ERF, ERG28, ERGIC1, ERGIC2, ERH, ERLEC1, ERP27, ESF1, ETFA, ETS1, EVI5, EXOSC5, EXOSC7, EXOSC8, EXOSC9, EYA1, EZH2, F11R, F13B, F2RL1, FAM111A, FAM111B, FAM117B, FAM120A, FAM135A, FAM162A, FAM174A, FAM204A, FAM53B, FAM53C, FAM8A1, FASN, FAU, FBN1, FBXL13, FBXL5, FBXO42, FCER1A, FCGR2A, FCGR2C, FCGR3A, FCGR3B, FCGRT, FCRL1, FDX1, FERMT3, FERRY3, FFAR2, FGD3, FGFR1OP2, FGR, FHIP1B, FHIP2A, FHIT, FHL3, FKBP2, FKBP3, FKBP8, FLNA, FLOT1, FLOT2, FLYWCH1, FMN1, FNBP1L, FNDC3B, FOSL2, FOXJ3, FOXO3, FPR1, FPR2, FRA10AC1, FRAT2, FRG1, FRY, FSAF1, FTSJ3, FUBP1, FUNDC1, FUNDC2, FURIN, FUS, FUT4, FXR1, FYTTD1, GABARAP, GABBR1, GALNT17, GALNT3, GATA2, GBA1, GBA2, GCA, GCC2, GDE1, GDI1, GGCT, GGNBP2, GHRL, GIMAP7, GK, GLT1D1, GLUL, GMFB, GMIP, GMNN, GNAI2, GNAO1, GNB1, GNB2, GNGT2, GNL2, GNPAT, GNS, GOLGB1, GOLIM4, GORAB, GPANK1, GPAT3, GPATCH11, GPATCH2, GPATCH4, GPATCH8, GPR132, GPR157, GPR27, GPS1, GPX1, GPX4, GRAMD1A, GRAP2, GRB14, GRINA, GRK2, GRK3, GRK6, GRN, GSDMA, GSN, GSR, GSTM2, GSTO1, GTF2A2, GTF2F2, GTF2H5, GTF3A, GTF3C3, GTF3C6, GTPBP4, GTSF1, GUCD1, GYPA, GYPB, GYPC, GYPE, GZMA, H1-2, H2AC15, H2BC11, H2BC13, H4C3, H4C5, HAAO, HACL1, HADH, HAL, HAPSTR1, HAT1, HAUS1, HBB, HBD, HBM, HBQ1, HCAR2, HCAR3, HCFC1, HCK, HDAC10, HDAC5, HDDC2, HEATR6, HECA, HELZ, HERPUD1, HIF1A, HINT1, HIP1, HK3, HLA-B, HLA-C, HLA-DMB, HLA-DOA, HLA-DOB, HLA-DQB2, HLA-DRA, HMBOX1, HMGB1, HMGN3, HMGN5, HNRNPA2B1, HNRNPDL, HNRNPF, HNRNPH1, HNRNPK, HNRNPR, HNRNPU, HOPX, HOXD8, HRC, HRH2, HROB, HSF2, HSP90AA1, HSP90AB1, HSPA14, HSPA2, HSPD1, HSPE1, HTATSF1, HYCC2, IBTK, ICAM3, ID2, IDS, IER3IP1, IFIT1B, IFNAR1, IFNGR2, IFNK, IFT25, IFT57, IFT74, IFT80, IGBP1, IGF2R, IGFBP1, IGFBP7, IGIP, IKBIP, IL10RB, IL13RA1, IL17A, IL17RA, IL18, IL1RN, IL3RA, IL4R, IL5RA, IL6R, IL9R, ILF2, IMMP2L, IMP4, IMPA2, IMPDH1, IMPG2, ING3, INPP4B, INPP5D, INTS13, INTS2, INTS4, INTS6L, IPO9, IQCN, IQSEC1, IRF1, IRF8, ISG20L2, IST1, ITGA5, ITGAM, ITGAX, ITGB2, ITGB3BP, ITPA, ITPK1, ITPRIP, JAK2, JAML, JARID2, JAZF1, JCHAIN, JMY, KAT6B, KATNA1, KATNAL1, KATNIP, KAZN, KCNJ15, KCNJ2, KCTD2, KCTD21, KDF1, KDM3B, KDM4B, KIAA0753, KIAA0825, KIAA0930, KIAA1143, KIAA2012, KIF13A, KIF1B, KIF20B, KIF21B, KIF5B, KLHDC4, KLHL21, KLRB1, KLRF1, KMO, KMT2C, KPNA5, KPNB1, KRABD5, KREMEN1, KRR1, KRT23, KRT7, KRTAP27-1, KTN1, KYNU, L3MBTL3, LAMP2, LAPTM5, LARP7, LARS1, LAS1L, LAT2, LATS1, LBR, LCORL, LDHB, LEMD2, LGI1, LGMN, LILRA2, LILRA5, LILRA6, LILRB2, LILRB3, LILRB4, LIMK1, LIMK2, LIN7C, LITAF, LLPH, LMLN, LMNB1, LMO7, LMOD2, LNPEP, LOC102724197, LPAR2, LPCAT1, LPGAT1, LRFN1, LRG1, LRMDA, LRP10, LRRC20, LRRC25, LRRC4, LRRC8C, LRRCC1, LRRK2, LSM1, LSM3, LSM5, LSM7, LSM8, LTO1, LTV1, LUC7L, LUC7L3, LVRN, LY86, LYN, LYPLA1, LYRM2, LYST, MAD2L1, MAF1, MAGEE1, MAGOH, MAGT1, MAK16, MALT1, MAN2B2, MANEAL, MANF, MANSC1, MAP1B, MAP2K2, MAP2K3, MAP3K11, MAP3K3, MAP3K4, MAP3K5, MAP3K7CL, MAP4, MAP4K3, MAP4K5, MAP7D3, MAP9, MAPDA, MAPK1, MAPK14, MAPK3, MAPKAP1, MARCKS, MASTL, MAVS, MAX, MBIP, MBOAT2, MBOAT7, MBP, MCL1, MCM8, MCTP2, MCUB, MDH1, MED10, MED13L, MED21, MED31, MED6, MED8, MEF2C, MEFV, MEGF9, MEIOC, MEP1B, METAP1, METAP2, METTL14, METTL15, METTL16, METTL23, METTL5, MEX3B, MFGE8, MFNG, MGA, MGAM, MGAM2, MGAT1, MGAT5, MGST3, MICAL1, MICAL2, MICOS10, MIER3, MIF, MIGA1, MIMS1, MIMS2, MIOS, MIS12, MIS18BP1, MITD1, MIX23, MKNK2, MKRN1, MLF2, MLLT10, MLXIP, MME, MMP25, MNAT1, MOB3A, MOB3C, MOCS2, MPHOSPH10, MPHOSPH6, MPHOSPH9, MPL, MRFAP1L1, MRPL1, MRPL13, MRPL19, MRPL20, MRPL21, MRPL22, MRPL24, MRPL27, MRPL3, MRPL32, MRPL39, MRPL40, MRPL42, MRPL43, MRPL47, MRPL48, MRPL50, MRPL51, MRPL58, MRPL9, MRPS17, MRPS18C, MRPS21, MRPS22, MRPS27, MRPS28, MRPS33, MRPS5, MRRF, MRS2, MS4A1, MS4A14, MS4A2, MS4A7, MSH2, MSL1, MSL2, MSRB1, MT-ND2, MT-ND3, MTCH2, MTIF2, MTIF3, MTMR1, MTMR3, MTMR4, MTR, MTRES1, MTREX, MTRF1L, MTUS1, MTX2, MXD1, MYADM, MYD88, MYDGF, MYL4, MYO1F, MYO5B, MYO9B, MYOM2, MYSM1, MZB1, N4BP1, NAA15, NAA38, NABP1, NACA, NACA2, NADK, NALF1, NAP1L1, NAP1L4, NAPG, NARF, NARS1, NASP, NBN, NBR1, NCAM1, NCBP2AS2, NCF2, NCF4, NCOA3, NCOA6, NDEL1, NDUFA1, NDUFA10, NDUFA12, NDUFA2, NDUFA5, NDUFA6, NDUFA7, NDUFA9, NDUFAB1, NDUFAF2, NDUFAF4, NDUFAF5, NDUFB1, NDUFB2, NDUFB4, NDUFB5, NDUFB8, NDUFS4, NDUFS5, NDUFS6, NDUFV2, NEDD9, NEK6, NEMF, NEMP2, NEU2, NFAM1, NFE2, NFE2L1, NFIB, NFYB, NGDN, NHSL2, NIBAN1, NIFK, NINJ1, NINJ2, NIPSNAP2, NKAPD1, NKIRAS2, NKTR, NLRP12, NMS, NOL10, NOL11, NOL8, NOP58, NPL, NPM1, NPM3, NR2C1, NR4A1, NR6A1, NRAS, NRBF2, NRGN, NRIP1, NSA2, NSMCE2, NSMCE4A, NSUN6, NT5E, NTAN1, NTNG2, NUAK2, NUBPL, NUCB1, NUCB2, NUCLEOLIN, NUDCD1, NUDT21, NUFIP1, NUMB, NUP62CL, NUP88, NUTM2D, NVL, OAZ2, OBP2B, OCIAD1, OCIAD2, OCRL, ODF2L, OFD1, OGA, OGDH, OGFR, OGFRL1, OLA1, OPA1, OR13C3, OR4C3, OR52K1, OR56B1, ORAI1, ORAI2, ORC3, ORMDL1, OSBP2, OSBPL10, OSBPL2, OSGEP, OSGIN2, OST4, OSTC, OTUD6B, OXA1L, OXCT1, OXR1, P2RY13, PABPC4, PADI2, PADI4, PAIP1, PAK1, PAK1IP1, PANK2, PAQR7, PARK7, PARM1, PARP8, PARVG, PBDC1, PBX2, PBX3, PCED1A, PCIF1, PCM1, PCNP, PCNX1, PDCD10, PDCL, PDE8A, PDLIM2, PDLIM5, PELI1, PET100, PEX13, PFDN4, PFDN5, PGAM1, PGAP6, PGBD4, PGGT1B, PGS1, PHACTR2, PHACTR4, PHAX, PHC3, PHF12, PHF14, PHF23, PHF3, PHOSPHO1, PI3, PIANP, PIBF1, PICALM, PIEZO1, PIGP, PIGX, PIK3CD, PIK3CG, PIK3R1, PIM1, PIM2, PIN4, PITPNB, PLA2G4A, PLAG1, PLAT, PLCG2, PLCL1, PLEK, PLEKHG3, PLEKHO2, PLK4, PLLP, PLPPR2, PLXDC1, PLXNB2, PLXNC1, PMM2, PMPCB, PMS1, PNISR, PNN, PNPT1, PNRC2, POFUT2, POGLUT1, POGZ, POLR1F, POLR2H, POLR2K, POLR3C, POLR3GL, POU2AF1, POU2AF3, PPHLN1, PPIA, PPIAL4F, PPIB, PPIG, PPIL1, PPIL3, PPIL4, PPP1R10, PPP1R14B, PPP1R18, PPP1R35, PPP1R3B, PPP4R1, PPP4R3A, PPP6R3, PPT1, PPWD1, PRCP, PRDX1, PREX1, PRIM1, PRKAB1, PRKCB, PRKCD, PRKD2, PRKD3, PRKRA, PRMT2IP, PROK2, PROSER1, PRP4K, PRPF18, PRPF31, PRPF39, PRR13, PRR21, PRRC2C, PRRG4, PRSS48, PRXL2C, PSD4, PSENEN, PSIP1, PSMA2, PSMA3, PSMA4, PSMA6, PSMA7, PSMB1, PSMB7, PSMC1, PSMC2, PSMC6, PSMD10, PSMD14, PSMD7, PSMG1, PSMG4, PTAFR, PTBP2, PTBP3, PTCD3, PTEN, PTGDS, PTGER4, PTGES3, PTK2B, PTMA, PTMS, PTPN2, PTPN21, PTPN6, PTRHD1, PTS, PTTG1IP, PUM3, PWP1, PXN, PYGL, PYROXD1, PZP, QPCT, QRSL1, QSOX1, R3HDM1, R3HDM4, RAB11FIP2, RAB27A, RAB27B, RAB3D, RAB5B, RAB7A, RABEP1, RABGAP1L, RABL3, RAC2, RAD17, RAD18, RAD21, RAD23B, RAD50, RAD51C, RAF1, RALGAPA1, RALY, RAMAC, RAN, RAP1B, RAPGEF6, RARA, RASGEF1B, RASGRP4, RASSF2, RASSF3, RASSF5, RBBP6, RBFOX1, RBIS, RBM33, RBM34, RBM39, RBM41, RBM47, RBM48, RBM5, RBMX2, RBX1, RDH13, RDX, REEP3, REM2, REPS2, RERG, RETREG2, REXO2, RFC1, RFX7, RGCC, RGL2, RGMB, RGS10, RGS14, RGS19, RHOG, RIN3, RIOK1, RIOK2, RIPOR1, RIPOR2, RMDN2, RNASEH1, RNF10, RNF149, RNF185, RNF19B, RNF24, RNF40, RNF6, RNF7, ROMO1, ROPN1L, RPAP3, RPF1, RPF2, RPGRIP1L, RPL10A, RPL11, RPL12, RPL14, RPL15, RPL17-C18orf32, RPL18, RPL18A, RPL19, RPL21, RPL22, RPL22L1, RPL24, RPL26, RPL27, RPL30, RPL31, RPL34, RPL35, RPL35A, RPL36A, RPL36A-HNRNPH2, RPL36AL, RPL37, RPL37A, RPL38, RPL41, RPL6, RPL7, RPL7A, RPL9, RPLP1, RPP30, RPS10, RPS10-NUDT3, RPS12, RPS14, RPS15, RPS15A, RPS16, RPS17, RPS18, RPS19, RPS21, RPS23, RPS24, RPS25, RPS26, RPS27, RPS27A, RPS27L, RPS3A, RPS4X, RPS5, RPS6, RPS6KA1, RPS6KB1, RPS7, RPUSD3, RSF1, RSL1D1, RSL24D1, RSRC1, RSRC2, RTN3, RTRAF, RUFY2, RUFY3, RUMY1, RUMY2, RUMY3, RUMY4, RUNX1, RUVBL2, RXRA, S100A11, S100P, S1PR4, SAG, SAP18, SAR1B, SASH3, SAT2, SAXO6, SBDS, SBF2, SBNO2, SC5D, SCAF4, SCAP, SCAPER, SCML1, SCML2, SCP2, SCRN1, SDAD1, SEC11C, SEC23B, SEC61G, SEC63, SECTM1, SEH1L, SELENBP1, SELENOI, SELL, SEMA4A, SEMA4B, SEMA4D, SEMG1, SENP7, SERINC5, SESTD1, SETD1A, SF3A3, SF3B1, SF3B6, SFMBT2, SFPQ, SFR1, SFXN5, SH3BGR, SH3BGRL, SHKBP1, SHOC1, SHTN1, SIGLEC12, SIGLEC7, SIGLEC9, SIK1, SIPA1, SKA2, SKAP2, SKIC3, SLA, SLC12A2, SLC12A6, SLC12A9, SLC14A1, SLC15A4, SLC19A1, SLC22A15, SLC25A11, SLC25A33, SLC25A36, SLC25A37, SLC25A44, SLC25A6, SLC26A8, SLC2A1, SLC2A14, SLC2A3, SLC30A9, SLC31A1, SLC35A1, SLC35A3, SLC35E2B, SLC35G4, SLC36A1, SLC38A8, SLC38A9, SLC39A10, SLC43A2, SLC44A2, SLC45A4, SLC49A4, SLC4A1, SLC51A, SLC67A2, SLC6A6, SLC6A8, SLC71A2, SLC7A6, SLC9A9, SLCO3A1, SLIRP, SLTM, SLX4IP, SMAD5, SMAP2, SMARCA2, SMARCC2, SMARCE1, SMC2, SMC3, SMCHD1, SMIM11, SMIM26, SMN1, SMURF2, SMYD2, SNAI3, SNAP29, SNAP91, SNCA, SNCG, SNRK, SNRNP27, SNRPA1, SNRPB2, SNRPD1, SNRPD2, SNRPD3, SNRPE, SNRPF, SNRPG, SNX2, SNX20, SNX4, SNX5, SOCS3, SOCS4, SOD1, SORL1, SPAAR, SPAG9, SPANXN3, SPATA25, SPCS1, SPDL1, SPG7, SPI1, SPIN1, SPN, SPTBN1, SQSTM1, SRD5A3, SREK1, SREK1IP1, SRFBP1, SRP14, SRP72, SRP9, SRRM1, SRSF1, SRSF10, SRSF11, SRSF5, SRSF6, SRSF7, SS18L2, SSB, SSBP1, SSX2IP, ST3GAL2, ST3GAL4, ST6GALNAC2, ST8SIA4, STAP1, STARD10, STARD3, STARD5, STAT3, STAT5A, STAT5B, STAT6, STEAP4, STK40, STRC, STX2, STX3, STX6, STYX, SUB1, SUCLA2, SUCLG1, SUCLG2, SUGT1, SULT1B1, SUMO1, SUPT20HL2, SUPT7L, SURF4, SUSD6, SVBP, SVIL, SVIP, SYK, SYVN1, TACC3, TADA2B, TAF15, TAFA2, TALDO1, TAOK2, TAP1, TAPBP, TARS3, TAS2R16, TBC1D15, TBCA, TBKBP1, TBL1X, TCEAL8, TCERG1, TCF4, TCHP, TCP11L2, TDO2, TECPR2, TERF2, TFAM, TFB2M, TFDP1, TFEC, TGFBR1, THAP1, THEMIS2, THOC1, THOC7, THRAP3, THUMPD2, TIMM10B, TIMM17A, TIMM23, TIMM50, TIMM8B, TIMMDC1, TIPARP, TKT, TKTL1, TLE3, TLE4, TLR1, TLR10, TLR4, TLR6, TLR8, TM9SF1, TMCO1, TMEM120A, TMEM126A, TMEM127, TMEM14B, TMEM14C, TMEM154, TMEM156, TMEM164, TMEM18, TMEM184B, TMEM260, TMEM33, TMEM41A, TMEM43, TMEM45A, TMEM50B, TMEM63B, TMEM9B, TMOD1, TMX1, TNFAIP2, TNFAIP8, TNFRSF10C, TNFRSF10D, TNFRSF17, TNFRSF1A, TNFRSF25, TNIP1, TOMM20, TOMM5, TOMM7, TOPBP1, TOR1B, TP53I11, TPCN1, TPD52, TPD52L2, TPMT, TPRG1L, TRA2B, TRAF3IP3, TRAFD1, TRAPPC4, TRAPPC6B, TRAT1, TREML2, TRIAP1, TRIM21, TRIM22, TRIM24, TRIM56, TRIM58, TRIM77, TRIM8, TRMT10C, TRMT11, TRMT112, TRMT61B, TRNT1, TRPM6, TRPM7, TSLIG1, TSLIG2, TSLIG3A, TSLIG3B, TSPAN13, TSPAN18, TSPYL2, TTC12, TTC13, TTC14, TTC21B, TTC3, TTC32, TTN, TTPAL, TVP23B, TXNDC15, TXNIP, TYK2, TYW1, TYW5, U2SURP, UAP1, UBA1, UBA3, UBAP1, UBE2A, UBE2E2, UBE2I, UBE2M, UBE2R2, UBE2V1, UBE2V2, UBLCP1, UBN1, UBR2, UBTD1, UBXN2B, UBXN6, UCHL3, UCHL5, UFC1, UFL1, UFM1, UPF3B, UPRT, UQCRB, UQCRC2, UQCRFS1, UQCRH, UQCRHL, UQCRQ, URI1, USF1, USP16, USP17L23, USP24, USP34, USP36, USP47, USP53, UTP14A, UTP15, UTP3, VAMP1, VAMP5, VAMP8, VASP, VAV1, VCP, VDAC3, VNN2, VOPP1, VPREB3, VPS11, VPS29, VPS41, VPS8, VRK1, VRK2, VSIG1, VSIR, VTA1, VTI1B, WARS1, WBP11, WBP4, WDFY3, WDR1, WDR11, WDR33, WDR44, WDR70, WDR75, WDR89, WDSUB1, WDTC1, WFDC6, WLS, WSB2, WWC3, WWP2, XKR8, XPO6, XRCC4, XRCC5, YAE1, YBEY, YBX1, YEATS2, YEATS4, YES1, YIPF1, YIPF3, YIPF6, YPEL3, YWHAE, ZBED2, ZBTB10, ZBTB32, ZBTB34, ZC2HC1A, ZC3H13, ZC3H15, ZC3H8, ZC4H2, ZCCHC10, ZCCHC17, ZCCHC4, ZCCHC7, ZDHHC18, ZDHHC7, ZEB2, ZER1, ZFAND1, ZFAND3, ZFC3H1, ZFP36L1, ZFTA, ZFYVE16, ZMAT1, ZNF121, ZNF138, ZNF141, ZNF195, ZNF200, ZNF211, ZNF22, ZNF222, ZNF253, ZNF273, ZNF280C, ZNF280D, ZNF283, ZNF302, ZNF326, ZNF385A, ZNF385D, ZNF43, ZNF432, ZNF438, ZNF480, ZNF486, ZNF496, ZNF510, ZNF512, ZNF546, ZNF564, ZNF567, ZNF570, ZNF573, ZNF595, ZNF626, ZNF638, ZNF639, ZNF644, ZNF664, ZNF680, ZNF681, ZNF700, ZNF708, ZNF736, ZNF738, ZNF780A, ZNF786, ZNF83, ZNF830, ZNF84, ZNF845, ZNF85, ZNF880, ZNF91, ZNF92, ZNFX1, ZNG1B, ZNHIT3, ZRSR2, ZYX, ZZZ3
